Paper: PMC6260684
Source: Rummagene, which extracts columns of genes from supplementary tables. Genes are given as human symbols even where the study used another organism, and not in the table's order.

Column: 12920_2018_427_MOESM1_ESM.docx-0-ATCB
Caption: gene expression data regarding myocardial infarction, we performed a comprehensive literature search in PubMed [**1**]  This file includes the Meta-analysis Prisma flowchart and the supplementary results regarding the data analysis of the article. (DOCX 756 kb)
Genes (5): HSPA8 PPIB PSAP RPL18A TGFB1

Column: 12920_2018_427_MOESM1_ESM.docx-0-HLA
Genes (7): APP CD14 CD52 FCN1 HBA1 PKM VIM

Column: 12920_2018_427_MOESM1_ESM.docx-0-C9orf16
Genes (7): DEFA1 FTH1 GAPDH IMPG1 RPL3 S100A9 SUMO1

Column: 12920_2018_427_MOESM1_ESM.docx-2-MMP25
Genes (79): ADM ADRB2 ALPL ANXA3 APOBEC3G ARG1 ARMC1 ATP6V0E2 B3GNT5 CAMP CEACAM3 CHD9 CHST12 CNPY3 CRYGS CRYZL1 CTSD DGAT2 EIF2B2 EIF3D FES FEZ1 GIMAP6 GPAT3 HCK HK3 HMG20A KLRK1 LAGE3 LAT LAX1 MATK MBOAT1 MICOS13 MPZL2 MRPS5 MTARC1 NCALD NHP2 NIPAL3 NR2C2AP PAFAH2 PDCD5 PDXP PGLYRP1 PLEKHG4 PPP1R3B PRKCD PTGDR RBL1 RNF144B S100A8 SBNO2 SEC22B SIRPA SLAMF7 SLC16A3 SLC19A1 SMARCAD1 SNAPC3 SNRNP40 ST3GAL4 SYTL2 TAF15 TBC1D31 TBCB TCN1 TKT TMEM121B TMEM88 TRAF3IP3 TRAPPC2 TRIB2 TRMT13 UBL4A UST ZCCHC17 ZNF785 ZYX

Column: 12920_2018_427_MOESM1_ESM.docx-2-LOC642684
Genes (78): ACKR3 AIFM3 APLP2 ARL13B CA4 CBFA2T2 CD177 COLQ COQ10A CROT DFFA DFFB DHFR2 EIF3I EIF3L ELP2 FCRL6 FPR2 GLT1D1 GPN1 GPX3 GRN GTPBP6 GZMA H3C4 HP IKBIP KREMEN1 KRT23 LBH LSM11 LUC7L MEFV MMS19 MRPS10 MYO9A NAPEPLD NCF1 NFE2L2 NINJ1 NLRC4 NOTCH1 NPRL2 NR2C1 NUAK2 NUP43 OLR1 PHC2 POGLUT3 PPP4R1 PTPN4 PXMP4 RAB43 RAE1 RASSF3 RPA1 RPP21 SKAP1 SLC6A16 SLPI SNUPN ST3GAL5 ST3GAL6 STEAP4 SULT1B1 SYNJ2BP TGM3 THOC3 TMEM138 TMEM147 TMX4 TNFSF13 TP53INP1 TRAPPC2L TRIOBP VPS45 WDR59 ZNF234

Column: 12920_2018_427_MOESM1_ESM.docx-2-EPHB4
Genes (74): ABI2 AGAP1 AGTRAP APOL3 ARRB2 ATF7IP2 BPI CASP9 CCDC136 CD93 CITED4 CLEC5A CLPTM1L COL18A1 COP1 CPEB2 CSF2RB CXCR2 CYTIP DAZAP2 DBT DET1 ECE1 ECHDC3 ERF FLOT1 GBA1 GCM1 GPHRA HEG1 HIBADH HOXB2 HYLS1 IL4R IL7R IMPA2 IMPDH1 KIF20B KLRB1 LCMT2 METTL16 MIS12 NACC2 NAMPT NMT2 OPLAH PCNT PLA2G12A POGK PPAT PRF1 PSMB2 PYCR2 RNF115 SAMD3 SBK1 SCRN1 SERPINB8 SLC7A6 SLC9D1 SMARCD3 STX3 TARP TFB1M TM4SF19 TMEM117 TMTC4 TMX2 TSHZ3 TSPAN31 ZFP82 ZNF302 ZNF467 ZNF550

Column: 12920_2018_427_MOESM1_ESM.docx-2-BXDC1
Genes (71): AIMP2 ATP6V0B BASP1 CDK19 CEBPA CSTF3 CUL4A DDX56 DENND1A DNAJC24 DYSF EEF2K ELOVL6 ELP6 ENTR1 GFI1 GLS GPR27 GSE1 HOMER3 HSD17B10 IKZF3 JADE2 KMT2A LIN7A LONP1 LRRC39 LTBR MANF MCEE MCEMP1 NIF3L1 NPAT ORM1 PCSK7 PDCD6IP PDE6B PLB1 PNMA1 PPP2R3A PROK2 RAB33A RABEP1 RBM28 RRAS2 RTCB S100A12 SAT1 SERPINA1 SERPINB2 SIGLEC9 SIRPB2 SIRPD SKAP2 SLC12A6 SLC30A7 SPI1 SPIN3 THAP11 TIMM17B TIMP2 TIPE1 TLR5 TRIM68 TSEN54 VASP VEZT ZDHHC18 ZMYND11 ZNF519 ZNF573

Column: 12920_2018_427_MOESM1_ESM.docx-2-PHYH2
Genes (74): ABCB1 ADORA3 AGFG2 AQP9 BBS2 BEX3 BLOC1S5 CALHM2 CAMTA1 CKAP4 CLEC2D CLIC3 CXCL6 CYP27A1 DCLRE1A DNAJB12 DPEP3 DPH3 DYRK2 FAM20B FCGR1A FFAR2 FHL1 FYCO1 GCA GPD1L GPM6B KIF13A KLHL42 KLRG1 LIMA1 LIMK2 LY6G6C MARK2 MGA MRPS11 MTFP1 MTX1 NFE2 NHERF4 NICN1 NRBP1 OSBPL3 PANX2 PGD PHC1 PITPNA PLEKHA1 PLRG1 RAB11FIP3 RAB2A RHOG RNASE4 RNF19B SEH1L SERTAD3 SLFN13 STXBP2 TBC1D2 TCEAL8 TIMM22 TMEM41A TNFRSF12A TP53RK TRIM61 TRIM73 TSPAN32 UBALD2 USP37 ZBTB40 ZNF438 ZNF500 ZNF562 ZNF567

Column: 12920_2018_427_MOESM1_ESM.docx-2-THEDC1
Genes (80): ABCA13 AKAP11 ANKRD13A ARV1 ASAP1 B3GNT8 BCOR CCAR1 CCL5 CCND2 CD28 CILK1 CLEC1A CLEC3B CLTCL1 CORO1C CTSG CYP20A1 DAG1 DMAC2L DOK3 DPY19L4 EXOSC6 GATA3 GLA GPER1 HPSE IDI1 IL17RA IL1RN IMMT ITGAM KLHL6 LRRC25 LY96 MAT2A MLF2 MMP8 MNDA MSL3 MTX2 NEK1 NLGN3 PAAF1 PARP2 PCCA PCED1A PGS1 PIGL PIGN PLSCR1 POLR1H PPCDC PSMG2 PYHIN1 RAD17 RNF141 RSPH3 SAP30 SDC2 SEPTIN11 SH2D3A SIGLEC5 SLC5A9 SMPDL3A STARD10 TAF1B TMEM119 TOX TRPM6 TSHZ1 TXK VNN2 WDR89 XIAP YPEL1 ZFP90 ZFPL1 ZMYM6 ZNF207

Column: 12920_2018_427_MOESM1_ESM.docx-2-LOC402571
Genes (23): ACP3 ALKBH8 ANKRD13A CAMSAP1 CCNJL GATD1 HSPA6 IKZF2 LILRA1 LTF MRPS25 NUP37 PHACTR4 PSMG2 RTP4 SLC22A14 SMPDL3A SRSF1 TASP1 TSHZ1 TTC13 WLS ZBTB4

Column: 12920_2018_427_MOESM1_ESM.docx-3-MMP25
Genes (18): ADRB2 ATP6V0E2 CAMP CEACAM3 CHST12 FES HK3 HMG20A LAGE3 LAX1 MICOS13 MPZL2 PDXP PGLYRP1 RBL1 S100A8 SLC19A1 TBCB

Column: 12920_2018_427_MOESM1_ESM.docx-3-HCK
Genes (14): ADM ANXA3 CTSD EIF3D GPAT3 MBOAT1 MRPS5 NCALD NR2C2AP PAFAH2 PLEKHG4 SLC16A3 UBL4A ZYX

Column: 12920_2018_427_MOESM1_ESM.docx-3-UST
Genes (15): ALPL CRYZL1 KLRK1 LAT PPP1R3B RNF144B SIRPA SNAPC3 SNRNP40 ST3GAL4 TAF15 TCN1 TRAF3IP3 TRIB2 TRMT13

Column: 12920_2018_427_MOESM1_ESM.docx-4-Symbol
Genes (11): ADORA3 ARRB2 CCL5 CXCL6 IGF1R NOTCH1 NUP37 NUP43 RAE1 SPI1 SRSF1

Column: 12920_2018_427_MOESM1_ESM.docx-6-ABCA1
Genes (48): ABCA8 ABCG5 ABCG8 ABO ACAD10 ACE ADAMTS7 ADH7 ADRB1 ALDH2 ANGPTL4 ANKS1A APOA5 APOB APOC1 APOE ARHGAP42 ARID5B ARL15 ATP2B1 ATXN2 BANK1 BTNL2 BUD13 CACNB2 CAMK4 CAPZA1 CASZ1 CCL2 CD36 CDH13 CDKN2A CDKN2B CELSR2 CETP CHRM3 CMIP CNNM2 CNTN4 COBLL1 COL4A1 COL4A2 CR1L CSK CSMD1 CUX2 CX3CR1 CYP17A1

Column: 12920_2018_427_MOESM1_ESM.docx-6-CYP1A1
Genes (53): CYP1A2 DNAH11 DNM2 DOCK6 DOCK7 DTNB EBF1 EDC4 ESR1 ETFA EVI5 FADS1 FADS2 FADS3 FES FIGN FLT1 FNDC1 FRK FSTL4 FUT2 GALNT2 GCLC GCLM GFOD2 GMPR GNAS GOSR2 GPAM GUCY1A1 HABP2 HAVCR1 HECTD4 HERPUD1 HFE HHIPL1 HLA-C HMGCR HNF1A HNF4A HPR IGSF5 IRS1 ITGB3 JAG1 JCAD KCNMB1 KCTD10 KL KLHL29 LACTB LAMC2 LDLR

Column: 12920_2018_427_MOESM1_ESM.docx-6-LGALS2
Genes (52): LIPC LPA LPL LRP4 LRP6 LRP8 LTA MACROD2 MAP4 MAP4K5 MECOM MEF2A MIA3 MLXIPL MMAB MOV10 MRAS MSRA MTAP MTHFD1L MTHFR MYL2 MYLIP MYO16 MYO1H NCAN NIPSNAP3B NLRC5 NOS3 NPC1L1 NPR3 NPRL3 NT5C2 NT5DC3 NUMB OAS3 OLR1 OPRM1 PABPC4 PBX4 PCSK9 PDE3A PDGFD PGS1 PHACTR1 PLEKHA7 PLEKHO2 PLPP3 PLTP PON1 PON2 PPP1R3B

Column: 12920_2018_427_MOESM1_ESM.docx-6-PPP3CA
Genes (54): MACO1 NECTIN2 PSRC1 PTPN11 RAB3GAP1 RAF1 RETN RNF130 RTKN2 RYR2 SBNO1 SCARB1 SERPINA10 SERPINE1 SH2B3 SLC12A9 SLC22A3 SLC39A8 SLC4A7 SMAD3 SMARCA4 SMG6 SP6 SPTY2D1 SRR ST3GAL4 STAB2 STARD3 STK32B STK39 TBX3 TBX5 TCF21 TCF7L2 TIMD4 TNFSF4 TNIK TOMM40 TOP1 TRPS1 TTC39B UBE2L3 UBE2Z ULK4 UMOD UTP20 WDR12 ZC3HC1 ZFAT ZFHX3 ZNF652 ZNF664 ZNF831 ZPR1
